Paper: PMC12711488
Source: Rummagene, which extracts columns of genes from supplementary tables. Genes are given as human symbols even where the study used another organism, and not in the table's order.

Column: Table2.xlsx-Sheet1-marker
Genes (28): ACKR1 ACTA2 CD14 CD19 CD3D CD3G CD79A CDH5 CLEC9A CMTM2 CXCR2 DKK1 EPCAM FCN1 HAND2 HLA-G KIT KLRB1 LILRA4 MS4A2 MS4A7 MUC1 NCAM1 NOTUM PAGE4 RGS5 SLC27A2 XCR1

Column: Table4.xlsx-Table_S4_DEG_of_Neutrophils_rm-Unnamed_0
Genes (378): ACTB ADA2 ADAP2 ADGRE2 AHNAK ANXA1 ANXA2 ANXA5 AOC1 AP1S2 AP2S1 APOBEC3A APOC1 APOE APOL6 ARHGAP9 ARL6IP5 ASGR1 ATP1B3 ATP5MC2 ATP5MF ATP5PO ATP6V0C ATP6V0D1 ATP6V1F B4GALT5 BANF1 BLVRB BRK1 BST2 BTF3 BTG2 C1QA C1QB C1QC C1orf162 C5AR1 CALHM6 CALR CAPG CCL3L1 CCR1 CD14 CD300E CD37 CD48 CD52 CD63 CD68 CD74 CD86 CFD CFL1 CGA CIAO2B CIB1 CLEC12A CLTA CNPY3 COMT COX7C CPVL CREM CSF3R CSH1 CSH2 CST3 CST7 CSTA CTSA CTSB CTSD CTSH CTSL CTSS CTSW CTSZ CXCL1 CXCL16 CYB5R4 CYBA CYBB CYP4F3 DNAJB1 DUSP1 DUSP2 DUSP6 DUT DYNLL1 EEF1A1 EEF1B2 EEF1D EEF1G EFHD2 EGR1 EGR3 EIF3E EIF3K EIF4A1 EIF4E2 EIF6 ELF2 EMP3 ENO1 ERP29 EVI2B FABP5 FCGR1A FCGR3A FCGRT FCN1 FFAR2 FGR FLOT1 FN1 FOLR3 FOS FXYD5 G0S2 GAPDH GBP1 GBP4 GBP5 GIMAP4 GIMAP7 GLRX GLT1D1 GLUL GNG10 GPX4 GRINA GRN GSTO1 GZMA H2AC6 HCAR2 HCAR3 HCST HLA-A HLA-DMA HLA-DPA1 HLA-DPB1 HLA-DQA1 HLA-DQB1 HLA-DRA HLA-DRB1 HLA-F HM13 HMGN1 HMGN3 HMOX1 HNMT HNRNPF HPGD HSPA1A HSPE1 IFI27 IFI30 IFI44L IFI6 IFRD1 IGFBP1 IGFBP3 IL1RN ITGB2 JUNB KCTD12 KISS1 KLRC1 KRT18 KRT19 KRT7 LAMTOR1 LAPTM4A LCP1 LGALS3 LGALS9 LGMN LILRB1 LIMS1 LMNB1 LRG1 LRP1 LY6E LYN LYZ MACROH2A1 MAFB MDH2 MEF2C MME MMP25 MNDA MPEG1 MS4A6A MS4A7 MT-CO2 MT-ND3 MXD1 NAMPT NDUFA11 NDUFA13 NDUFB11 NIBAN1 NKG7 NME2 NNMT NOP53 NOTUM NPC2 NPM1 NSUN6 OLR1 OSM PDCD4 PDXK PET100 PFDN5 PHPT1 PIP4P2 PKM PLAUR PLEKHO2 PLIN2 POU2F2 PPIF PRDX1 PRELID1 PRG2 PROK2 PSAP PSG2 PSG3 PSMB6 PSME2 PTEN PTGDS PTGS2 PTMA PTPRC QSOX1 RAB11FIP1 RAB5C RACK1 RBM8A RBX1 RGS10 RGS2 RIPOR2 RNASE1 RNASEK RNF149 RNPEPL1 RPL13 RPL13A RPL14 RPL15 RPL17 RPL18 RPL18A RPL19 RPL21 RPL22 RPL23 RPL23A RPL24 RPL26 RPL27 RPL27A RPL28 RPL29 RPL32 RPL36 RPL36A RPL37A RPL38 RPL39 RPL4 RPL7 RPL8 RPL9 RPLP1 RPLP2 RPN2 RPS10 RPS11 RPS12 RPS13 RPS14 RPS15 RPS16 RPS17 RPS19 RPS2 RPS20 RPS21 RPS23 RPS24 RPS26 RPS27A RPS28 RPS29 RPS3A RPS6 RPSA RSRP1 RTN4 S100A10 S100A4 S100A8 S100P SCAND1 SEC61B SELENOP SELL SERF2 SERPINE2 SERTAD1 SH3BGRL SH3GLB1 SIRPB1 SLC25A6 SLC38A2 SMAP2 SMCHD1 SMCO4 SMDT1 SNRPB SNX2 SPARC SPP1 SRSF7 SSR1 SSR4 STAT2 STEAP4 STK17A STXBP2 SYAP1 SYNGR2 TAGAP TFPI2 TGFBI TIMP1 TIMP3 TLN1 TLR4 TMEM154 TMEM176A TMEM176B TMSB10 TMSB4X TMX4 TNFRSF10C TOMM6 TOP1 TPM4 TPP1 TRIM25 TUBA1A TUBA1B TUFM TXN TYMP UBA52 UBE2D1 UPP1 VAMP5 VAMP8 VCAN VNN2 WNK1 YBX1 YPEL5 YWHAH YWHAZ ZEB2 ZNF706

Column: Table11.xlsx-Sheet1-Symbol
Genes (27): ADAM8 ALPI BCL3 BPGM C1orf162 CD37 CEACAM3 CGA CLEC12A CSF2RB CSF3R CXCL1 CXCL3 CXCL8 DYSF EVI2B FCER1G FOLR3 GMFG NCF2 OR4Q3 S100P SIGLEC6 TBXAS1 TLR2 TYMP TYROBP

Column: Table12.xlsx-Sheet1-tf
Genes (24): ATF1 BRCA1 CEBPA CEBPB CEBPD CREB1 DLX3 ETS1 ETS2 GATA3 HMGA1 MSX1 MYB NANOG NFKB1 PARP1 POU1F1 RELA SP1 SP3 SPI1 TFAP2A THRA THRB

Column: Table13.xlsx-Sheet1-gene
Genes (5): CD37 CGA CSF3R CXCL1 TYMP
